Source: Rummagene, which extracts columns of genes from supplementary tables. Genes are given as human symbols even where the study used another organism, and not in the table's order.

Genes (6): BNIP3, CHFR, HLTF, MGMT, MLH1, RBP1
Column: v1.xml-TABLE_2-Gene_symbol

Paper: PMC4785867
